Paper: PMC12306497
Source: Rummagene, which extracts columns of genes from supplementary tables. Genes are given as human symbols even where the study used another organism, and not in the table's order.

Column: SC-016-D5SC02171E-s001.pdf-5-O5
Genes (10): C12orf57, C2, C3, C4A, C5, C6, C9, PLAC8, SUPT20H, TBL1XR1

Column: SC-016-D5SC02171E-s001.pdf-5-P1
Genes (7): C2, C3, C6, C7, PLAC8, SUPT20H, TBL1XR1

Column: SC-016-D5SC02171E-s001.pdf-6-P1
Genes (7): C2, C3, C4A, C5, C6, C7, C9

Column: SC-016-D5SC02171E-s001.pdf-7-C9
Genes (8): BBS9, C12orf57, C9, NUCLEOLIN, PLAC8, POLR3H, SUPT20H, TBL1XR1

Column: SC-016-D5SC02171E-s001.pdf-8-P1
Genes (15): BBS9, C12orf57, C2, C3, C4A, C5, C6, C7, C9, PLAC8, POLR3E, POLR3G, POLR3H, SUPT20H, TBL1XR1

Column: SC-016-D5SC02171E-s001.pdf-9-C21
Genes (8): CD82, CKLF, MIEN1, NUCLEOLIN, POLR3E, POLR3F, POLR3G, POLR3H

Column: SC-016-D5SC02171E-s001.pdf-10-P2
Genes (11): C12orf57, C2, C4A, C5, C6, C7, C9, POLR3E, POLR3G, POLR3H, SUPT20H
